Gene lists read by software from the paper's tables and supplementary files (Rummagene). Names were converted to human gene symbols, whatever the organism studied; row order is not kept.

Genes (12): CDK2 GAPDH BMP15 CYP19A1 STAR FSHR CDK1 CCND1 CYP11A1 FOXI1 PHIP TP53
Column: mmc3.docx-0-Gene

Genes (399): SCG5 C12orf75 LAMC1 LHCGR SCUBE1 SORBS1 TMPO YLPM1 NRBP2 SEC16B TMED5 SMAD5 PDLIM5 TECPR1 PITX2 MINDY3 GSTA2 PPP2R5A MTSS2 GALNT14 API5 RPL3 FRMD4B EGF P2RY13 SIMC1 FNBP1L NMNAT2 XRCC6 IL9 KCNIP4 WDR91 PPFIBP1 PLEKHA6 H2AJ RPS6KA2 RBM19 TMEM140 PAPOLB CCDC18 YPEL5 NEDD9 ATRNL1 LEPROT PDZD8 GSTM3 H3C10 SDC1 C22orf23 AHCYL1 CSDC2 TSC22D2 NEIL2 GSTZ1 FNDC3B PCSK4 CTSB H4C15 KIAA1217 RABIF SEC23A PMS2 RFLNB RFX8 BAIAP2L1 CARS2 RBM33 PMM1 DTL SLC1A7 ITGB3BP CENPO AREL1 GRID1 ARHGAP42 CUBN ECT2 CREG2 MSH2 MED12L GGNBP2 UGGT1 DESI1 DOCK4 TSPOAP1 APC2 ZNF804B SLC25A3 EIF2A ADCY3 SOX10 JAKMIP1 ABI1 DNASE1L3 ESYT2 PIGX GAR1 SCP2 CYB5R1 IKBIP NKX1-2 RAVER2 AVPR1A APOLD1 FLRT2 PPP1R12A FAM234B PHF5A SYT1 TBL1X PICK1 SYNDIG1L IFT38 PDE6H CSF1 CDK2AP1 MAP3K21 DNAJC6 ISCA2 MGA SLC18A2 PTER ELOVL2 MYD88 SH3KBP1 OXSR1 PPIH POGLUT3 SKIC2 CERS3 GPAT3 APPL2 NAXD CAPN15 GATA4 ADAMTS17 POLR2F STRA8 POMC VASH1 FAIM P2RY14 PHIP PBX4 MIEF1 DHX40 ENPEP VAX1 PTPRN2 REN FBXL4 RSU1 SYNGR1 MYH7B HEBP1 WWC3 TRMT61B SERP1 ANGEL1 DTX3L CRMP1 SYCP2L GOLT1A PLA2G12A RRH MBIP SBNO1 LITAF SMG7 YPEL2 TRPC4AP SAMM50 WASHC4 IP6K2 STK32B BAIAP2L2 GALR1 USP25 KIAA1549L PGR POMT2 NPC2 PDLIM1 SELENOT AK7 NGB RNASET2 PIGW ANKRD61 ITGA8 TSHR ROR1 PTPRE IRAK1BP1 SLC25A48 FHIP2A CLASP1 NDNF GPR171 JAZF1 GAD2 FSHR JAK3 KMT2C ARHGAP11B PDSS1 BCL11B EIF3L PUM2 HMG20A DDX10 ADAMTSL5 ATG2B LRRC56 TUBA3E TNKS EHD3 LRIT3 WDPCP PCCA HTR5A CEP70 DSN1 FDFT1 XYLB KCNA10 EIF2AK3 RAP2B POLR3H EIF2AK1 STON2 CHCHD5 CAPN14 NCOA1 EFR3B TNFSF15 ZZEF1 GTF2A1L KLHL15 GRM4 ACO2 CYB5D2 MCUB TDRD5 PGA3 TAB1 FAM163A LEPR SPOCK3 C19orf25 DAW1 ESRRB NCKIPSD STON1 ESF1 KIAA1191 EPS8L3 LRP5 MYO3A SGTA SIAH2 RNF149 PTH2R CFI EPCAM SLCO2A1 ING1 UBE2G1 BHLHA15 GMDS ELAVL1 AGBL3 ELMO1 FLRT3 RERE ARHGEF26 TTC17 DYNC2I1 MICALL1 C11orf87 ABLIM1 WIPF2 PAK2 IDH1 MYO19 CLRN1 EHBP1 PNPLA3 TMEM268 FCF1 RASSF8 CACHD1 ELOVL6 SORCS2 AIMP2 ITPKA SMOC2 INTS7 TMEM170B SLC16A8 GREM1 SPDYA LCLAT1 GPR87 GPR149 ETNK2 EFCAB7 RASAL2 DDX47 ZYG11B GPR158 ATP2A3 ANKFY1 ABCG8 CASP6 SGIP1 TMEM63C REEP6 KCNK1 PARVB GSTA3 DIRAS1 PTRHD1 PRDM5 LTBP2 MEGF9 PAXIP1 NBEAL1 NPHS2 DNAJC27 ATP13A1 GCLM WDR43 WAPL KLHL12 APOO DOC2B OAT ECHDC2 SLC39A3 PAK5 MDM4 TIPARP HADHA SAP130 BEND5 PARP9 GGACT THOP1 VAC14 ZNF318 SUPT4H1 PLA2G6 SREBF2 PUF60 MVB12A ABHD6 GSAP COL4A2 CCNL1 KCNK18 XDH GTF2A1 WDR1 BRI3 SNU13 ERI1 MAPKBP1 TOB2 PODN ARHGAP21 PIK3C2B ALG6 LBH DR1 BRSK1 CALM1 CCDC134 NRDE2 APBB1IP PLXNA4 AQP12A SOAT1 GSKIP PIKFYVE JAK1 SRPRB TOGARAM2 EVC MGAT3 EVC2 MTF2 DHX36 EXOC2 NRXN1 TNIP3 LDB2 ANKRD54 PPP6R3
Column: mmc3.docx-1-Symbols

Genes (400): AMIGO2 TERT CDC16 PCP4L1 TMTC1 CCDC61 UNC119B IRAK2 PKD2 SRI ANKRD66 ING4 TAFA4 PPP1R9B CORIN OXR1 PLCG1 MID1IP1 TAS2R7 BTN1A1 HMGXB3 SCFD2 OSTN VEPH1 CAMLG TSLIG3A MYCN TRNT1 DCXR SEC13 ASXL2 GABRG1 ITGA3 DYNC2LI1 TOX2 HYDIN CCZ1 EFNA2 SINHCAF ITPK1 ADAMTS9 UNC50 OGFOD2 CYP39A1 FAM20C GRIN2B DHX37 SCARB1 JADE3 SULF2 ADGRA3 CASK SEC24A CAPN10 RASGRP3 TNIK YWHAQ PLEKHH2 HS2ST1 ABCG5 LPP FGF23 ADAMTSL2 ANXA5 LIMS2 DICER1 MAB21L4 IGSF9B SLC22A23 CNGA1 RNPEPL1 SASH1 RPL8 TMEM132B FCHO1 NFXL1 OPCML GPS1 KCNMB1 BEND4 UNC5C CD109 MFSD8 CPEB4 KIF3C PIN1 ADGRL3 DDX6 COQ2 MGRN1 ABRAXAS1 EIF2B5 DMP1 ADRB2 SLC5A5 AOAH ATP8A1 CCSER2 BCKDHB SHISA3 LRP1B MPZ LRCH3 ORC5 PTX3 CRBN NCAPD3 SPP1 RASSF1 BCOR PACSIN2 KCNN1 RBM47 PDGFRA RINT1 WDR35 TSC2 STEAP4 ABCC5 CWH43 ACVR2B PLCB1 IL5RA TM7SF3 ACAD8 CHID1 RPL32 MED21 AGXT RAB3B GAREM2 UBB SYNE3 NAV3 MYO6 TTC32 KIF1B COA5 HELQ SF3B6 B3GNT3 EXOC6B DENND1B SWAP70 TNIP1 SLIT3 ROCK2 TRIP11 CDK17 AP2A2 RUBCN FYTTD1 MBD4 CLMN YIPF4 NAV2 SPR PRKG2 SFXN5 MCF2L2 SPARCL1 LPAR5 ATP10A ZFYVE19 IMP4 KBTBD8 GRPEL2 FBLN5 KCNIP1 CABIN1 HNF1A RANBP3 NYX CPSF2 PPM1L NUDT9 TP53I3 CCDC85A ATP23 PDCL3 MARCHF2 SPATA18 BCL9L CHMP4B TC2N FBRSL1 ANLN SEPTIN10 SLMAP DLL4 FGF20 WAC NOL10 RXRA EEPD1 THYN1 NBAS PRICKLE2 ANKMY2 ANXA6 PDK2 JADE2 GM2A BARX2 MUC6 RAB11B BARHL2 ARL13B ERI3 DDX46 USP46 VPS8 GABRA3 TBX15 CGA INTS13 FKBP1B ARL6IP4 PRKAG2 RAB10 DPH6 SLC66A3 FGF6 CST7 CRH CLPTM1L C14orf132 KCNQ1 TEC BIRC6 CHIC2 HDLBP NDUFB1 ACADS FAM234A ZNF598 ATXN3L SNED1 ATF4 ABCC9 PGD DUS1L PWWP3B EGLN3 ENO1 HIP1R GSX2 SLC36A1 MIDN SAMD14 CASTOR2 PLA2G7 PLD1 DDX3X BZW2 PASK PPP1R7 RHOB TMF1 AFAP1L1 TAGLN2 PTPN12 NHERF2 FAM171A1 CMAS CDX1 RELN A4GALT ATXN7L1 DPP10 GMNC TMEM169 SYNGR3 ADAM17 SLC2A13 LYSET SRGAP3 HPSE BMPR1B TENT4A NPAS3 TTC27 FLNB MYMK SKIL TMX4 OCLN RBM3 CSF1R AFG2A FBXL12 SAR1B WDCP PDGFRB ZNF644 CXCR5 STIM2 PLEKHN1 TRPM2 RPAP3 SPPL3 TRPC3 DCUN1D4 NDUFS7 KIF1A PTPRT LHFPL3 ANKLE1 RGN ERCC3 VEGFD UBR7 ELK3 EN2 AACS MAP1S HYAL2 CACFD1 ABCB9 FAM174C GLRX5 ZDHHC2 NR2F6 MARCHF8 TMEM131 THUMPD3 GADD45B MEPE RFNG OCM CFAP45 BAMBI AFDN ZHX3 SLC2A6 EOGT MRPS18C SYPL1 VPS37B SULT4A1 MGAT4A PRKCD ZNF521 OCM2 ZNF384 GABRB3 AUTS2 NDUFA9 TBC1D19 HEMK1 NTHL1 PROS1 FOXP1 EMX1 PCYOX1L TOP1 ABHD8 STX19 TRIM55 NIPAL1 HYAL1 ABHD18 PIGA JAM3 ADAM22 PLEKHA5 SOWAHC MICU3 CTNND1 DENND5B CCND2 MATN3 MGST2 LAPTM4A PECR UBL5 DLX3 AFF3 SDHC BRI3BP SLAIN2 TNFRSF21 CFAP126 IMP3 VPS26B EBF3 NSUN7 EHD4 CHST7 CAND2 FGFR1OP2 BTG4 MEP1A GHRL GRB10 SGCB PRIM2 ARFGAP3 SSR3 GABRA2
Column: mmc3.docx-1-Symbols_1

Genes (397): SEZ6L SLC6A9 TACC3 RPL22L1 EBF1 SPOCK1 SLC9A7 CACNB2 EPGN LRRC31 REV1 PRKCI EXOSC3 HRH2 PLCH1 GLOD4 CA4 SLC17A5 PROK1 NFS1 FSTL4 IL12A GPC1 EDEM2 DVL3 ARFIP1 SLC6A17 VPS18 GMPS PRDM14 EXOC8 DNAJA3 PARG FLT3 ARL10 NLRC3 RP2 GNAI3 VPS53 GALNT9 MICU1 SRRD CNOT4 ZDHHC3 MYO18B VDR SEMA7A APAF1 MON2 CAMK2B ARL1 IGF1R ZDHHC8 GSTM2 CSGALNACT2 CBX7 ANKS1B MCOLN2 ASMT NOP16 SLC6A4 IKZF3 SPRTN TGFBRAP1 TSNAX TSPO CSNK1D TIMM17B BLMH ACAP3 DGCR8 GALR2 FAF2 ASPHD2 GNAT2 NGLY1 PRXL2A NR3C2 EIF5A2 ARHGDIB PPM1H TNS4 DVL1 ADAP2 TGM4 FAM13A DNAJC10 ERN1 PHLDB1 CACNG1 ZNF207 CHD7 TMEM100 KCNH6 KRT18 PPP1R12B RASSF5 SOCS2 ALX3 EREG UBE2T SHLD2 SQSTM1 NCOA4 DISC1 RPTOR HELZ PLXNA2 LUC7L RANBP1 ST8SIA1 MAD1L1 NFIA ADIPOR1 ZDHHC4 SLC16A4 SYPL2 VIPR2 OXSM CORO7 RASGEF1B PHC3 ATP6V0B C1QTNF5 STAMBP MCAM TMEM254 ARHGAP17 ELAPOR1 CRADD CHUK HPS4 RNLS SLC38A1 NTM PLCB4 MGP RIC8B TMEM130 LPIN1 PPP1R1C FAM168B TRRAP IPO13 NXPH4 FOXN3 TBC1D9B ASTN2 LSM14B TOP2A PRDX4 CASC3 FBF1 SYTL5 TET2 SPTLC2 GPR160 EHMT1 NEK1 SS18L1 STK10 PDGFB SLC25A22 RASGEF1A DOCK10 CADM1 MISO1 PDIA6 LRP1 FAM204A DCAF7 CMSS1 GOSR1 TRARG1 RHOV ABR LMOD1 DYNLT3 PLEKHB2 PRPF4 BMS1 G3BP2 MMD TEX2 KIF15 TANGO2 USP2 DNASE1L2 MECOM ROMO1 IL10 TOP2B ANO4 YOD1 AMIGO1 AMPD2 RFX4 IRF7 SLC5A8 SLC38A4 DYRK3 KCNG4 TEN1 CDC26 UBTD2 LHX1 FASN SLC7A14 ITPR1 LRRK1 MAGI1 WFDC1 CD151 R3HDM1 ERP27 PKP1 EXOSC7 ART4 MCAT CRLF3 ECI1 DST HOOK2 PIGR TTLL12 RASSF7 SMCO3 COL2A1 HPF1 SCLT1 CLEC3B TAF1B PDE1A CD2AP RHOT1 CLTB CBL ALDH1A3 EMP1 GHSR INAVA KCNAB1 SRP68 PCTP POLR2L RSRC1 DCLK2 TXNDC11 NALCN EIF4B ARID4B CAMKK1 RBM15 NAALADL2 MAT1A UTP20 SHISAL2A VIPAS39 BIK SPATA16 MTHFD2L PSMA5 LTA4H LRRC34 CPD OGDHL GREB1 STRIP1 SLC31A1 SNN TMEM106C TSPAN1 RNF169 RBM34 BSPRY MSI2 BMP2K HERC3 IKBKE FRMPD4 FKBP15 EMX2 MAPKAPK2 CHRDL2 ZNHIT3 PTPRA ANXA11 VRK1 RBM39 RNF26 PSMD12 DERL2 TNNT2 NUP205 GRID2IP LAMP5 TAF4 NCOA2 GPR61 PTPN13 AKAP17A GET3 CACNG4 SAMD7 WDR31 POMGNT1 SLC2A2 NMRAL1 MIER1 PRKCA P2RY8 ST3GAL3 TMIGD1 ZNF385B TNFSF10 SLC38A2 RAPGEFL1 THOC3 MAST1 LTC4S NFE2L2 ACOX1 ASMTL TMEM42 RHBDL3 SHISA4 IL19 SLC5A11 TCERG1L MAP3K3 MRPS23 ACOT9 IFT22 EXOC7 CLCN3 MDGA1 B4GALT2 SORT1 TRPC7 TSPAN4 THY1 RNF4 AFF1 SLC16A3 AGPS NUDCD3 ATAD5 GPRIN2 SAT1 TOMM20 AREG ONECUT3 MRNIP ITPR2 NLGN1 ZRANB3 CUEDC1 DPH2 TRMT2A CDK3 FBLN2 MED13L ITGBL1 TFIP11 PFKFB2 SLC35D1 AAGAB WARS2 RNASEH2A NEO1 NCEH1 KLHL8 DMAP1 KCNF1 RNASE6 CDH4 SPNS2 EPAS1 LAMTOR5 ALAD PRPH DYDC2 PSMA7 TBC1D23 TANC2 MYBBP1A IGFBP4 EIF2D CDK12 FHL2 SEC62 NSRP1 GSG1 RDH14 DNASE1 LPAR2 CLCN7
Column: mmc3.docx-1-Symbols_2

Genes (79): CNGA1 SOCS2 FBRSL1 TSPO GABRG1 FCHO1 WDPCP RAVER2 PTPN12 ADAMTS17 NFXL1 SLC17A5 ADGRA3 NIPAL1 PGR CRADD LDB2 NAV3 CUBN MAP1S C14orf132 CD109 DPP10 NR3C2 PLCB4 EXOC6B GABRA2 GPAT3 CMAS STON2 SLAIN2 MEP1A FLRT2 MTF2 LPP ABCG8 JAK1 NEO1 DTL PAK5 VAC14 ASTN2 SCUBE1 TAS2R7 PPP2R5A PHIP ZNF804B LAMP5 CYP39A1 RSU1 SCFD2 TTLL12 BCL11B HMG20A ESRRB CERS3 PPP1R12B HYDIN ARHGAP42 INTS7 SORBS1 RHOT1 MTSS2 BMP2K DOCK4 RHBDL3 TEC ABCG5 TBL1X RASSF8 IGF1R NDUFA9 WWC3 GMNC OSTN ENPEP TNIP3 IRAK1BP1 GADD45B
Column: mmc3.docx-2-Gene_symbol

Genes (61): PPP2R5A SCFD2 ZNF804B NFXL1 NDUFA9 ASTN2 ENPEP ESRRB CD109 LPP BMP2K VAC14 CYP39A1 GADD45B LDB2 ARHGAP42 SCUBE1 HYDIN PHIP TTLL12 ADAMTS17 TEC OSTN FBRSL1 DPP10 PGR SORBS1 TBL1X PAK5 JAK1 WDPCP FCHO1 TNIP3 RSU1 CRADD RHBDL3 CUBN HMG20A RAVER2 WWC3 NR3C2 GPAT3 GABRG1 MTF2 BCL11B DTL MAP1S CERS3 DOCK4 PLCB4 PTPN12 IRAK1BP1 C14orf132 EXOC6B IGF1R PPP1R12B NEO1 RASSF8 RHOT1 GNG7 NAV3
Column: mmc3.docx-4-Symbol; mmc3.docx-5-Symbol

Genes (60): SCFD2 IGF1R CRADD BMP2K ENPEP TNIP3 EXOC6B IRAK1BP1 OSTN TBL1X JAK1 PPP1R12B NEO1 ZNF804B TTLL12 SORBS1 FCHO1 GADD45B SCUBE1 WDPCP VAC14 DPP10 RHBDL3 PTPN12 PAK5 RHOT1 NAV3 GPAT3 PGR NFXL1 PLCB4 PHIP DTL MAP1S ARHGAP42 FBRSL1 CERS3 RASSF8 MTF2 DOCK4 BCL11B HMG20A LDB2 CD109 TEC C14orf132 LPP ASTN2 RSU1 HYDIN NR3C2 ESRRB GABRG1 ADAMTS17 WWC3 CYP39A1 NDUFA9 CUBN RAVER2 PPP2R5A
Column: mmc3.docx-6-Symbol

Paper: PMC11986515
